Source: Rummagene, which extracts columns of genes from supplementary tables. Genes are given as human symbols even where the study used another organism, and not in the table's order.

Genes (8): PYY, PYM1, CEP97, HERC6, TANC2, PCBD2, MYNN, IFNAR1
Column: 13148_2024_Article_1803.nxml-Table_1-Gene

Genes (20): ITPKB, FCRLB, TXK, PLAAT3, PCBD2, HERC6, DDX17, ERG, CEP97, ARID3A, LPP, PTBP1, ZFYVE21, PYY, ZNF250, EIF4A1, SMAD2, INPP4A, THEM5, BIN1
Column: 13148_2024_Article_1803.nxml-Table_2-Gene

Genes (11): DDX24, ACADM, DUSP3, TRAK1, DDX60, SND1, CPEB4, VPS72, MYH13, DEFA6, PPFIA1
Column: 13148_2024_Article_1803.nxml-Table_4-Gene

Genes (15): DIDO1, HLA-B, HLA-DQB2, ZFP57, CMTM1, TRIM15, MSH5, CHLSN, GNA12, C12orf56, CHST3, EPHB1, MUCL3, PTGDR, TSBP1
Column: 13148_2024_Article_1803.nxml-Table_5-Gene

Paper: PMC11740490
